Paper: PMC11726343
Gene lists read by software from the paper's tables and supplementary files (Rummagene). Names were converted to human gene symbols, whatever the organism studied; row order is not kept.

Column: noae169_suppl_supplementary_materials.docx-0-Protein_Name
Genes (26): ACADM CD82 CTSV DKK3 ENPP1 EXOC1 FBN1 FCN2 FUS GLCE GPNMB HLA-C HSPA9 IGFBP2 LFNG OASL OGT OXR1 PON2 PTK7 PYM1 RCN1 RMDN3 STMN1 SYNE1 TIMP2
